Paper: PMC9816180 (part 1 of 3)
Gene lists read by software from the paper's tables and supplementary files (Rummagene). Names were converted to human gene symbols, whatever the organism studied; row order is not kept.

Column: 41598_2023_27420_MOESM4_ESM.xlsx-Sheet_1-SYMBOL_A
Caption: these modules are mainly involved in signal transduction and in immune system functions (Fig. **4**)  Supplementary Information 4
Genes (58): NRG2, LGR5, FGFR1, KIT, LAMP1, FAM3C, CXADR, FGFR3, TGFB1, CD74, CSF1R, NRP1, HLA-C, CX3CR1, PTPRC, SEMA3E, HLA-DPB1, HLA-E, EGFR, EPHB2, ADGRL1, CADM1, PLXNC1, EPHA4, FGF1, EFNB2, GPR37, EPHB1, JAM2, NRG3, TYRO3, FGFR2, PTN, AXL, CADM3, IGF1, PDGFRA, COPA, GLRA2, RSPO2, EPHA3, L1CAM, FGF2, TGFB2, NRG1, BMP7, MERTK, EPHB6, PLXNB1, ERBB4, GPR37L1, VEGFA, JAM3, EFNA5, ADORA1, ERBB3, PLXNB2, SIRPA

Column: 41598_2023_27420_MOESM4_ESM.xlsx-Sheet_1-SYMBOL_B
Caption: these modules are mainly involved in signal transduction and in immune system functions (Fig. **4**)  Supplementary Information 4
Genes (60): ERBB3, NRG1, EPHB1, CD22, FGFR3, NCAM1, GAS6, EPHA4, CX3CL1, TGFB1, SORT1, EPHA5, PTPRS, PTPRR, EPHA7, ALK, IL34, PLXND1, PSAP, PTPRK, L1CAM, FGFR1, NETO2, PTN, FGFRL1, EPB41L1, TNFSF13B, CADM1, TGFBR3, LGR4, MRC1, GRIN2B, NRG4, KLRK1, EPHB2, IGF1R, ERBB4, SEMA3A, APP, VEGFA, SEMA7A, COPA, SEMA4D, CD47, PTPRZ1, EFNB2, KITLG, RSPO2, FGF9, CADM4, PDGFC, EFNB3, FGFR2, JAM3, CLEC2D, TGFA, FAM3C, EFNA5, XPR1, ENTPD1

Column: 41598_2023_Article_27420.nxml--Gene
Caption: have been excluded. In total, we identified 54 candidate drugs targeting 37 proteins (Table **2**)  Drug repurposing resultsABL1ADORA1ADRB2ALKBCRDHFRDRD3ERBB2FGF2FGFR1FGFR2FLT3GABRA1HDAC1HTR2AIKBKBJAK1JAK2JUNKDRMAP2K1MAP2K2MAPTMTORNR3C1NR3C2OPRD1OPRK1PDE4APDE5APDGFRBPPARARAF1RARARRM2BRXRGSRC
Genes (13): MARK4, PFKFB2, INPP5D, PTK2B, CD2AP, HBEGF, SQSTM1, AP2A2, CASS4, PICALM, FCER1G, PLCG2, MAP3K3

Column: 41598_2023_Article_27420.nxml--Drug_target; 41598_2023_27420_MOESM5_ESM.xlsx-Sheet_1-Drug_Target
Genes (37): FLT3, NR3C1, OPRK1, JAK1, GABRA1, FGFR2, PPARA, SRC, KDR, PDGFRB, HDAC1, HTR2A, ERBB2, RRM2B, ALK, MAP2K1, DRD3, MTOR, BCR, ABL1, DHFR, FGF2, OPRD1, MAP2K2, MAPT, PDE5A, PDE4A, NR3C2, RXRG, RAF1, ADORA1, ADRB2, RARA, FGFR1, IKBKB, JAK2, JUN

Column: 41598_2023_27420_MOESM1_ESM.xlsx-Ex-SYMBOL
Caption: AD genes, expressed in at least one of the considered brain cells (Supplementary Fig. **1**)  Supplementary Information 1
Genes (2307): IGF1, CPLX1, TOMM40, UBP1, ERP29, BCL10, NR1I2, HS3ST5, ATP1A2, STK39, RABEPK, HECW2, SPP1, MRPS15, SMAD4, TJP1, UBQLN1, ALX4, KIF5B, SCARA3, BAG2, ZNF395, BAIAP2, PDHA1, ABCB1, CRBN, MRPL49, CAST, CNOT10, BTF3, CD4, SLC1A1, BRSK2, RBM14-RBM4, SLIT2, IRAK2, ERN1, MLLT11, HIPK1, GOLGA7B, SLC22A5, EPHB2, DDB2, PDIA2, DKK1, PAPOLA, POU3F1, FOSB, PSPH, CNR1, KAT2B, PTPN6, OSBPL2, IGFBP3, PIGZ, EVA1C, PRDM2, NFKBIZ, IQCH, GLI2, SPEN, NFYB, RAPH1, HNRNPK, GTF2E1, SLC8A3, CREB3L1, BCAS1, HMGB1, OXLD1, STAU1, ITM2B, PRSS36, TAB2, P2RX6, HDAC3, UBE2N, USF1, VDAC3, XBP1, SLC22A23, FLOT2, KALRN, TCF7L1, CDK7, BCHE, NUPR1, EFNA1, VPS4A, ZNF593, CYP46A1, FZR1, ZNF396, SLC6A11, MARK2, TFE3, PREPL, MEF2C, PDSS1, EID2B, POP1, CLIP2, CD2AP, IQGAP1, SLC27A1, ETV7, POU6F1, ZBTB37, ITPR1, ARNT2, APLP2, PLPPR4, TM7SF3, PHGDH, ABCA1, RB1CC1, NDUFB9, SLC15A2, ZNF250, DLD, SCARB1, RAB11B, ALK, TFAP4, EXOG, ENDOV, ANP32B, ZNF821, IDE, PLCB1, TAF13, ZNF274, CCS, TRADD, IL6R, HLA-DRB1, EID1, TAP1, PSMD7, CHCHD10, SLC2A14, ACP2, PLLP, CASP8AP2, TMEM14A, SQSTM1, PPP3CA, TCF3, ADHFE1, RPH3A, GPANK1, DUS3L, GOLT1B, HNRNPA1, SLC19A1, MRPL22, FIZ1, KIF2A, ZSCAN31, CLDN20, PLEKHH1, PPFIA3, FAM171B, GATAD1, CHMP7, CHMP2A, MAGI1, UNC79, ZC3H7B, MT2A, NEGR1, PLEKHB2, ZNF12, GABBR2, PLD1, FOXO3, CYFIP2, ZNF565, EFCAB6, HTRA1, KCNJ11, CTBP1, DPP7, SHOX, GPRASP3, FADS2, ABCA6, HPCAL1, SLC16A8, SEMA3F, RAPGEF6, SKIC8, LAMA2, CAMTA2, CCNYL1, YPEL1, SNRNP25, RASGEF1B, KIF1A, ZNF112, ENO1, SLC7A6, PDHB, CAND2, RAMP2, SCN10A, SUMF1, MTRR, ROCK2, POMC, RPUSD3, HSD17B10, BECN1, OCLN, DAPK1, RAP1B, ASAH1, NONO, KDM3B, HMBS, TGM1, KNOP1, ARC, MRPL1, CD200, TAF4, GRIA3, ARSG, AP2B1, NUP88, TFR2, OXR1, KLF15, GSTA4, APP, DIRAS1, NPM3, ZBTB14, BMP6, SREBF2, MDM2, NR1D1, CALHM1, JUNB, CLUH, DHDDS, CASP9, ETV3, FRMD6, CHRM3, BAD, COL25A1, MRPL14, MBOAT7, CASKIN1, MEST, HIRA, SLITRK4, HSPG2, ANKUB1, MED10, SLC7A5, ATMIN, MAPK8, RABEP1, OPA3, PRDM16, SLC44A2, BMP2, LAMC1, CDK5RAP1, DAAM2, ATP2B2, KCNJ8, GNRH1, SOX8, UBTF, CLOCK, CREB5, ETS2, GAL, LRFN1, POP5, HTT, EED, SREBF1, TMBIM6, EMX1, SLC47A1, IPO7, KCND3, UQCRC1, NRGN, DAP3, TCF4, IRF2BP2, ANXA5, LEMD2, HACD1, RRM2B, SLC26A3, TUBB4B, CFAP36, CDK5R2, OSR1, TRAPPC13, BARX2, TAF1, NCKAP1, NDUFA13, DYNC1I1, GRIN2D, ABCC8, CISD1, STXBP5L, TBC1D12, PFKP, SRSF6, BBX, COPS6, CACNA1B, EEF1A2, ZSCAN18, PAFAH1B3, IFT140, CCDC47, ADAM19, FBRSL1, ZBTB18, PKNOX1, NUDT5, NKPD1, FAM107A, ATG14, RNF4, MRPL18, TBP, GAB2, SLC29A2, PTGDS, RASD2, CRHR1, LRP1, PTPRZ1, RPS27L, PHF1, ASPM, FABP3, NDUFS4, MOG, PRDM6, GAB1, GABARAPL1, SH3GL2, MTHFD1, ICA1, NFASC, ABCC9, CEBPD, MARK4, FERMT1, FOXJ3, PEBP4, KMT2B, NR1D2, HTR4, SYT12, COMT, XPA, SP2, ARPP21, IDS, PIN1, GNA11, SNAI2, TIMM10, TUBB3, DICER1, ZSCAN16, TRIM13, CDK1, ZKSCAN1, ABCC10, NCOA4, NDUFA12, HES7, CELSR3, LYVE1, DNAJC18, CHCHD3, SLC44A1, PRDM4, ATF6B, NEUROD6, ULK1, SYT13, UNC13A, NIF3L1, NPDC1, MSC, TAOK1, ACYP1, SLC3A2, ABHD13, HIVEP1, LSM2, MRPL27, TAF6, S100A6, SNAP25, MS4A8, YY1, PTK2B, CACNA1C, ZBTB45, ATP2A2, ANO6, CGGBP1, APOD, ATP6V1G1, MRPL46, MXD4, TRNT1, MSR1, CREM, ASCL1, SLCO5A1, TRIM32, STT3A, MAP4K4, CES4A, SLC24A4, ZNF133, SFRP1, GPRIN1, PPP2R2B, ANGPT1, BACE2, RAB27B, HCFC1, CASZ1, BTBD2, TRAF6, HES1, NFX1, SLC2A3, AP3D1, SLC25A4, MSRB1, ATP6V1F, APLP1, ZNF384, DUSP22, ZBTB16, DDAH2, MRPL17, GGA3, NFS1, ZNF385D, ARMC5, DAB1, ITGA4, TOPORS, GDAP1, PPARGC1A, SCN2A, CCDC25, APH1A, MEOX2, TJP3, NAA20, TATDN3, TLR1, GPATCH4, VCAN, MAFF, NBN, GAP43, CTNNA3, FOXRED1, ATP6V1A, NECAP1, PTPRR, RFX3, PTGS2, CDH1, NDUFS2, JDP2, ERC2, ABCG4, APOE, POLR3K, TRIM62, GPC6, PPM1F, ITGB1, ESRRG, ZBTB33, HMGA1, SASH1, BCL2L2, RIN3, TMEM229B, POP7, FAM162A, TMF1, PISD, NLRC4, NFIX, MAP2K1, THAP7, CNTNAP2, LINGO1, ACTB, RAB27A, RUNX2, ECE1, DRD1, EPB41L3, INO80E, WDFY4, PPIH, CRH, HMGN4, ABL1, VMA22, IFNGR1, UHRF2, FASTK, CCDC12, YOD1, MYCN, CCL2, TUFM, GTF2H3, IP6K1, C6orf136, ATOH7, SLC35D4, CFL1, PDZD4, ELK3, ARHGEF10, LPIN1, CASP6, DBT, TDO2, MGAT5, DHCR24, QRSL1, ATP7B, UGT8, WDR54, GABARAPL2, GRIP1, LIN28B, COL18A1, KLF10, DRGX, DPYSL2, BCKDK, MAP1S, ESR1, TIMM8B, PTPDC1, DSTN, FYN, FLOT1, TNFRSF1A, ACHE, ZNF644, ABCC2, MRPS22, SNUPN, HTR2A, MECP2, PPP1R7, POU2F3, TRIM4, MARK1, ALPL, KCNK4, WIZ, NRG3, ROBO1, CDX1, NUP160, TMEM184B, NES, SNU13, HIF1A, GLIS1, PZP, TMEM145, PIK3CB, MAP2K2, HUNK, OLFM3, TRH, ATP2C1, LRRTM3, CLDN12, GAPDH, CDH22, SYP, HINT1, LIN7B, EGFR, DPYSL3, CPSF4, FNDC3B, SLC2A1, BSG, AKR1E2, IL34, C5AR1, KRAS, GSN, GRIN2B, GABRB2, ZNF428, DNM2, SPG11, KPNB1, SLC28A1, APOC1, RAB3A, WSB1, CEBPZ, DRD3, MEOX1, NRL, ABCC4, CHRNB2, ORC3, NDRG2, SNAPC1, PLXNB1, C1orf54, VLDLR, GABBR1, DBP, MIDEAS, KIF2C, MOBP, SOX4, PARP9, SC5D, MRPL9, FOXN2, DPCD, TTC8, EPOR, ZNF790, NLGN1, COPS7A, PRDM10, KRTCAP2, MTCH2, CLTB, JAK1, ZNF449, CR1, ZNF444, KIF1C, EIF1B, HEBP2, RXRA, LACTB, TRMT10B, SLC13A3, OLR1, PRKAA2, SSR2, ODF2, AADAT, PEBP1, NGEF, P4HB, PTPRT, BLMH, ZYX, MTF1, PER1, TAF3, POLR1G, MLST8, JUP, MCPH1, SLC4A10, CAMK2B, MAX, LCMT1, ARL4D, UNC119B, SLCO2B1, ONECUT2, TCEAL8, FAN1, CAPRIN2, SLC27A3, GTF2I, MAP3K3, GRM3, ABCG1, EAF2, FAHD2B, ATP8B1, LPP, YAP1, BORCS5, TBCCD1, MRPS25, CHRNA4, MTOR, ATP1B2, CUX2, ARF6, HOMER1, TPI1, TRIM5, AIFM1, PPP1CA, SAP18, ZNF91, DNAJC6, SST, FIS1, SCRT1, HSF1, MBNL2, CLPTM1, SLC16A12, ZNF169, MEAF6, ATP6V1B2, ATIC, NEUROD2, WNT5A, AP3B2, MICA, CYCS, SLC38A2, ARFGAP1, NOP56, NYAP1, JUN, PNMA2, ZNF611, TRPC1, TFCP2, MYRF, TCERG1, CAV1, TRIM22, STT3B, MTMR9, PECAM1, DUSP8, EFNA5, TCEAL2, BRCA1, THRB, CDK16, RECK, TNFRSF25, UBE2I, HBEGF, COL9A3, SGIP1, CSGALNACT2, HSF2, CLDN4, SP3, MDK, NACA, ID4, ADAM17, TRIM35, NACC1, CCT6B, COA3, PRKAA1, DMXL2, DNAJC5G, ATF6, ARV1, BID, RPL26L1, CREBBP, KLF11, ISCU, GMPR, NUMB, SREK1IP1, PCMT1, CASP3, PCSK2, AR, PRR13, IRF3, ARPC3, EFNA3, PRKCD, WDR1, BACH2, BCL2, FLRT2, DLG3, STAT3, WNK3, WIPI2, STX1A, IGBP1, ATG13, ZNF75A, TAF7, ONECUT1, ID1, HDAC1, PLEC, PATZ1, BHLHE22, ZBTB21, CREB3, TESK1, CASS4, ARHGAP26, BIN1, PLCB2, CKAP5, IQCK, GPM6B, ETV4, SLC25A11, UGCG, MAP3K12, IGFBP5, SGPL1, NR1I3, ESRRB, LSR, F3, EEF1B2, LAMTOR5, KCNQ5, GTF2A1, DNM1L, DDIT4, NAB2, LPCAT3, PARL, RARB, FUCA2, COX4I1, PXN, TSC22D3, ZDHHC8, NFKB1, XRCC6, CSRP1, PBX1, RAC1, NOTCH1, SLC4A7, PRDX3, SLC12A6, SNTG2, RTN4R, EPHA5, NRXN3, ZNF44, SLC6A12, RPS3A, PIK3C2A, KBTBD4, PADI2, NR4A1, FBXO2, FOXG1, NDUFA1, NEFL, SPATA2, MLLT6, PRKCA, TAOK2, GART, CAMKK2, NUDT2, ABL2, SHC2, SRSF2, BRSK1, DPF2, KLF5, FNIP2, GTF2IRD2, GYG2, FRAT1, MED29, SEMA3A, TUBA4A, ACE, GRIN2A, TMEM223, PNPLA6, AP4M1, CDK5RAP2, DMRT3, PPIL3, ACTN2, SYK, HRAS, BRD8, RANBP1, CDK5, ASAP2, TMEM106B, HSPA2, ZRANB3, NUBP1, EIF2B1, NEFM, JAK2, MESP2, HMGCR, SLC4A3, SLC22A2, TRIOBP, P3H1, ACVR1, MRPL24, IDH2, FOXO1, PLTP, HNMT, PCSK1, RFX2, CCNDBP1, CEBPG, TMPO, ZFP37, VPS29, CASP8, STAT4, LRP5, BSN, ZNF140, GNB5, STARD10, HSD17B12, TFAP2E, ATP6V1D, FRAT2, ADAMTS10, TAF4B, LRRC39, ELF1, ZNF32, PTPN11, HNRNPU, PDK1, LMX1B, REEP2, AP2S1, NFATC2, PSEN2, CLDN11, HSPBP1, NTRK2, SLC16A7, MRPS2, CLU, ACTG1, G3BP1, ZNF76, USF2, ATAD2, P2RX4, TSC22D4, CFAP119, GBA1, TSR2, ZNF717, QRICH2, ATP9A, RAN, ATP6AP2, ZNF684, SCN11A, OLIG2, MLX, GLI3, HABP4, DIO1, FERMT3, TAF12, GRIA2, TCEAL5, RFX7, DYNLL1, STAG3, ANO10, TF, CSMD1, SLC27A4, CIAO1, ADAM10, SLC8A1, PCDH11X, SOX9, PTPN5, IKBKB, KDM1A, WWTR1, C3, SIN3A, PHLDB2, CHST11, SYNC, NR4A2, ABCC3, MRPL20, PRRX1, PAX7, CADPS, MAPK9, RPP25L, PPARG, DCTN1, CLASRP, NCAM2, COX6C, GABRA4, BMPR2, RPAIN, JAM3, RAMP3, CACNB1, VCL, GAS7, SCN9A, APBB2, SLCO3A1, EAF1, GRIA1, CBX3, PAK2, SLC46A1, RHOXF1, SMG5, ZNF460, LPL, GADD45A, ERH, CTSB, AMT, CIC, BLVRA, FGF2, FRMPD4, CHADL, SLC22A4, GIGYF1, XPC, SLC24A2, SPAG8, SRC, ATF3, SLC28A2, FBXL16, CHRNA7, PTPN14, RRM1, TPM3, PLCG2, MRPL48, PALM, PIP5K1C, DNAJB2, NDUFS5, PACSIN1, PIK3R4, MAPRE3, PSMC3, AKT1, ATP1A1, GTF3C1, PCP4, RFX5, MFGE8, SLC24A3, KCNC4, BEX1, CD14, SNX1, MAP7, SOX12, WDR82, C1QTNF4, SLC6A9, ZNF136, MIEN1, RIC1, AQP1, SH2B3, HSF4, IL18, RMND1, SLC8A2, SNAI3, TEK, SNCA, SGPP1, IKBKG, CRYAB, SLC6A1, CD200R1, PPP2CB, CD74, EIF4E, DAD1, ABI1, ANKS1B, TCF7L2, PSEN1, PRMT3, TP53, SUZ12, TRERF1, CCZ1B, MTR, FADS1, MYO1E, CARD9, SLC1A6, RYR3, RPL29, MAPK14, UEVLD, ITGAM, LRPAP1, PSMA5, EGR3, NSUN4, CACNB3, KIFC2, LYN, RTF1, PSMB6, ADAM9, SEMA6B, SCN8A, PSMA3, RTN3, SCG5, COX15, MBP, DIO2, PDE6B, BEX2, RAB11A, MRPS35, TCF12, UQCRH, BCAS2, APAF1, BCL11B, NPC1, FBLN7, EGR4, PTPRO, TAF10, ZNF524, BAG1, DOCK1, MYO5C, MYC, RDH11, RAB1A, TLX2, PDZK1, CLDN1, MFF, ITPK1, GTF2IRD1, CYP27A1, ARAF, RBP5, SCUBE3, PRDX5, FOXK1, RPS6KA3, EXOC1, FOS, ABCA3, MAPK3, SATB2, NCS1, POLR2E, C11orf68, MAPK1, NXN, AGO2, DROSHA, MAPT, CHAC2, DNAJC17, CDH2, GABRG3, PTRH1, ELAVL1, SLC16A3, HAGH, AK1, LSM10, NHLH2, SLC16A1, EAPP, BMAL1, ARL3, CTSK, BOLA1, NUFIP1, CCDC24, CFTR, CRX, GPHN, MRPS12, SNAPC3, E2F1, FES, SLC25A5, MAP3K5, DDIT3, LRFN2, FTO, GRIN2C, CRIM1, GRM2, NR6A1, CYP51A1, SPDYE3, CRTC1, RFX1, PON2, TPST1, ZNF282, RIPK1, PIK3CA, JMJD6, ENY2, DNAJC30, RAB5A, PRDX1, NDUFA8, B2M, BEX5, MAPKAPK2, SV2B, TTC33, CD47, MMP17, RTN1, TACO1, AMIGO1, MAPRE1, KLHL3, EPHA4, AKR1A1, CAMK1, APOBEC4, CPAP, TOX4, CSNK2A1, CIAPIN1, MRPL37, SFXN4, KIFC3, FBXL3, UQCR10, NSMCE1, VPS18, DDT, RFX4, ATR, UNKL, MRPL51, SULT4A1, DHFR, NLGN4X, VGF, TMCC2, TAF5, GDF10, CSNK2A2, MTHFR, DESI1, ERG, PIK3R3, LGALS1, PRNP, WSCD2, LIN54, CSNK1A1, TMX3, NDUFA10, AUP1, ZFP1, EZH2, GMEB1, KCNK12, SRR, SYNPO2, LAMA1, CALHM2, ACIN1, AP3S1, CPEB2, AURKAIP1, BEX4, LAMTOR2, CYFIP1, SDHAF3, TAF15, SLC35H1, FBXO41, QPCT, ATP1A3, RXRB, TFEB, MRPL36, LRP2, ZBTB22, RALYL, FPR1, EXOSC1, NHERF1, PRRC2C, SAMD12, WNT10B, PPP1R2, LGMN, MARK3, SH3GLB2, SENP1, COX10, CLTCL1, DNM1, SLC1A3, ZNF787, MKKS, HGSNAT, TMEM219, TAF1C, PPID, RAB7A, HINFP, CSNK1G2, ATP2B4, DPP6, HES6, LSM8, SPG7, LYAR, TICAM1, GGH, ARL4A, GMEB2, TESPA1, ZNF843, CSTF1, ZNF226, SLC6A20, MPV17, MDH1, SLC5A6, MRPL16, THRA, EPHB6, ZSCAN5A, RPP38, ADGRL3, SESN3, COPS8, MRRF, EHMT2, TGFB1, TJP2, SNRPA1, JUND, MADD, EP300, UNC5C, NR3C2, GOT1, PTN, PRDM12, NQO1, E2F4, NNT, TMEM175, PIK3C3, KEAP1, SLC29A4, GRHL1, F11R, RPRML, RNF208, OPHN1, RAMP1, IL6ST, CNTN5, NRG1, VSNL1, SPAG7, CYB5R1, USE1, HSD11B1, CSNK1E, CDC42, KCNIP3, ZNF597, ATP2B1, GTF2IRD2B, VDR, SDHA, NAP1L5, HMGXB4, MRPL57, DCLK1, AP2A1, PSMA7, TAF11, ADRA1D, EPHX2, CNBP, AK4, MDH2, ELAVL4, VCP, SPTBN4, CACNA1A, MRPL44, DMRT1, CNKSR2, MRPL50, JAM2, EMC3, HIF3A, RARA, HADHB, SUN2, PGM2L1, NKX3-1, SLC25A45, GRIA4, MRPL15, TMSB4X, HSPB8, TBX19, SPRED1, DOCK3, GRIN1, SORCS2, ZBTB32, EFCAB13, FA2H, SLC4A8, DOCK4, TAB3, GSTM3, SH3YL1, KIF3C, LRP4, INSR, KLF13, TLN1, CD63, IKBKE, CD36, HNF4A, SLC22A1, ETV5, ROCK1, BCL2L11, CS, CERS5, SP1, SLC2A8, PSMB9, MRPS16, FZD1, EPHA3, NR2F1, SVOP, SH3GL1, NR5A2, SORCS1, PELI1, EZH1, SYNGAP1, OPALIN, SLC35B1, CYC1, PAX6, CLSTN3, ATP6V1E1, CD44, RAB21, BAG5, PHF24, ZNF536, IRF2, MAGOH, PIP5KL1, TMEM208, PIGL, GDA, SNX6, PTEN, IFIT3, EIF2S1, SIRT3, CHD4, CHD5, ZWINT, TCFL5, PRKACA, AP1S2, DBF4B, RORB, E2F3, SLC6A17, ZNF704, KNSTRN, RITA1, TRUB2, PRKAR2B, SLC1A4, CACNB2, CCNH, BAK1, GPR137, SLC7A1, KIF9, ACO2, UQCRHL, NRXN1, MTF2, DCAF12, MYL12B, MEIS3, CFH, RELA, FBXW7, EMX2, GSK3B, SLC29A1, NGB, DMD, PRRX2, NDUFB5, EEF2, MYPOP, FADD, CAPN1, FOXO4, SLC43A1, MPC2, CDK5R1, SMAD6, LSM3, NR1H2, ZNF160, MAGEF1, IPO5, SLC39A6, TGIF1, ST8SIA3, ERBB4, RAB29, SNAPC4, CDYL, SUPT4H1, MAPRE2, SYN2, CALM1, CTSL, ZNF740, ID2, NR1H3, FBRS, ASMTL, LRP8, DYNC2LI1, SSBP4, APEX1, TMBIM1, ZFAND2A, TTF1, GSK3A, GSTK1, SLC22A6, DPY30, ANXA4, CDK18, SLC6A4, HSPB3, LGALS3, NEDD9, IMMT, SLC6A13, NLGN4Y, POU2F2, NDUFV1, ADAMTS2, ATP6V0D1, KAT8, MEIS2, FOXJ2, RNF40, RET, SLC16A2, ICAM1, ATG2A, NCSTN, KNDC1, SCG3, SPTSSB, TRIM67, LNX1, ARPC5L, DUOX1, KCTD17, BCAR1, HRH3, GMFB, ZSCAN29, ZNF454, LRRC4B, BHLHE41, CTNND1, GPR37, TTBK1, SLC30A3, NFKBIA, USP22, PRDM5, APBB3, ATP1A4, CTCF, DZANK1, EBNA1BP2, CYP3A43, FKBP1B, ESR2, TRAPPC1, LDB2, SNAPC2, GABRG2, TSPAN14, CERCAM, TGFBR1, MYO1D, RAB6A, DLGAP1, MAZ, PGRMC1, KCNC2, APH1B, PAAF1, ANGPTL4, CELF5, PTS, AHSG, CTSS, NIPBL, NAE1, LRP6, OVOL2, ZSCAN9, EIF4EBP1, PLAT, RNH1, LRCH2, KCNJ3, NRF1, PTPRB, NAAA, LCOR, EFNB2, NDUFS7, IFT22, NEDD4, TRIM46, TCEAL7, BDNF, FBLIM1, KLF3, EFNB3, ATP1B1, IRS1, MAP2, PRDX6, COX5A, POLG, CHCHD2, RELN, POLR2K, ADRA1A, ZNF281, MAP2K7, DCAF7, GLIS2, THPO, TFEC, GTF2B, GNAQ, MRPL11, CBL, NRBF2, SLC6A6, BRK1, RHOV, EPHA7, PVR, DHTKD1, UQCRC2, SLC22A8, TUBG2, PLXNA1, N4BP3, NASP, SLC36A1, HSP90AA1, GFAP, ACAP3, CAPN2, ATP6V0A1, COX5B, LAGE3, MFSD2A, DDOST, SIRT2, FOXP1, BICD2, RABGAP1L, RAB4A, ITPR2, SLC25A37, SPI1, MBD3, SPAST, SCAND1, CHCHD5, ATP1B3, NOX4, TUBB2A, TEFM, GRM5, TIMP3, NSF, NFAT5, NDUFS1, SPON1, ZNF343, TSLIG3A, SLC7A8, ZSCAN23, HMGN3, DOCK2, FSCN3, CCNE1, PAK1, FBXL14, TAC4, TSPAN7, EIF2AK3, POU3F2, PICALM, RFXANK, ZNF618, RABEP2, NEURL2, GJA1, DYNLT1, MRPL55, ST6GALNAC6, ITIH2, BOLA3, GPCPD1, EIF2AK2, CTBP2, SLC67A1, PPP1CC, PPARD, DRD5, PEX11B, ACTN1, PREX1, LETM1, FGF14, PARVA, IRF2BP1, BCL6, NR2F6, GTF2A2, PKNOX2, MECR, CDC25C, SNCG, SMAD3, ZNF273, ATF2, GTF2F2, GCLC, NPAT, CDK11B, MGAT3, SLC12A5, LNPEP, SLC38A1, RPS6KA2, NFIB, CHUK, NPAS2, GRIK5, CLDN16, PRMT8, ITIH4, SRF, KLF12, CASP7, TRIM14, PTGES3, LURAP1, NHLRC3, LETMD1, GBP2, MTMR10, TRIM37, GABRG1, TCF7, ENTPD3, SUB1, MAF, P2RY12, TMEM259, LZTS2, ACAT1, RHBDF2, SLC12A2, BICD1, SNPH, MAP3K13, ITM2A, TXK, DCTN3, ABCC1, SCRN2, LAT, GREM1, PTPRJ, HDAC9, SMAD2, RICTOR, SCARB2, ACSL1, ELAVL2, FOSL1, FNBP4, TRIM25, USP11, NRP1, ILK, DCTN2, SIRPA, SUCLG1, GTF2E2, GPI, AGAP2, DHRS11, LRP3, NFATC3, UBC, IMP4, NOS2, RHOA, PARK7, LMO3, MRPL40, CEACAM19, REXO4, HEATR5B, RABL6, HSF5, FZD4, NLGN2, CEBPB, SMAD5, SPCS1, CNR2, MALT1, SNAP91, ETFA, DNM3, ANK1, HEY1, ETV1, CREB1, PIAS4, CRY2, GRN, SRPK1, LDLR, DBN1, SYN1, GABPA, HIPK4, ZNF141, GOLGA3, ABCA7, ZNF784, LIN7C, ZBTB2, EHMT1, CIRBP, SPPL2B, CBY3, NHLH1, ARFGAP2, ATP8A1, FABP5, SCNM1, TAGLN3, HDDC3, AKIP1, LCORL, NTAQ1, GABRA1, ZFHX3, CFAP69, LRPPRC, STMN1, TAF2, IRAK1, ABCA2, RANBP9, CNP, KCNIP1, PHYKPL, TMED10, PROX1, ZNF609, ACTR2, RIMS2, SLCO1A2, MEF2D, RPL15, PPARA, TAC1, TCHP, ABI2, HESX1, INPP5D, CEBPA, COA4, SPTB, HSPB1, SETD1A, ABRACL, MAP9, EMC2, BMP4, SERPINA3, ZSCAN1, PPP1R18, TARBP1, CX3CL1, BCO1, CACNA2D1, ATCAY, TFRC, ITGA3, GTF2F1, FERMT2, OLFM1, TSEN2, ZNF501, CHRM1, SGTB, NHERF2, DMKN, FGF12, DPP10, TBK1, SLC2A13, CCK, SOD1, MRTO4, ELK4, NDUFA5, SLC12A7, UFC1, APC, NEK9, SLC1A2, NDUFS3, SERPINI1, ARHGAP35, DRC9, GPRASP1, PI4KB, NMNAT2, NR3C1, ENDOG, POLR3F, TTBK2, ATM, KIAA1549L, YWHAZ, YIF1B, PSMD1, TEF, ZCWPW1, SYNPO, FAS, PTTG1IP, SLC43A2, HSP90AB1, MED11, SLC7A2, CST3, CTNNB1, EIF3K, NCAM1, PLAUR, ADRA1B, CACNB4, FARSB, DISC1, PLA2G4A, MME, RPL36AL, CGNL1, SMO, PLP1, ELK1, ZBTB7A, PAX2, KIF5C, PDAP1, FZD6, CSNK1D, UFL1, SLC16A10, NDUFS6, STK11, UBE2T, BATF3, APBA1, SIRT5, IL33, PSMB7, PDZD11, CELF1, DIO3, SCN7A, UBE2V2, NHSL1, SOX7, MRPS21, IQSEC1, CXXC1, PTPN13, LMNA, NRN1, LRRK2, NFIC, HLF, BAX, MAP4, HMBOX1, ENC1, CD81, PAWR, SYT1, TNK2, FIBP, IGF1R, NIT1, GTF2H2, IL36R, NLGN3, CARM1, LMTK3, PSMA1, SCO2, TUBGCP5, EGR2, PPP5C, XPO4, ATP2A1, HLA-A, WDR7, PAX8, MRPL43, FASTKD2, RUFY3, ZNF345, HDAC6, TCF20, SIX4, PGLS, SRP14, VEGFA, APBB1, IL16, ZBTB43, ATF4, STXBP1, BHLHE40, CLCN7, DPF1, NTMT1, PTPRN, DNAJA4, MSI1, NCOA5, KIF13B, NR2C2, GSS, DDX1, C19orf53, SLC39A13, HLA-DQB1, MED31, CD22, NDUFB6, IGF2R, ANK3, FAM131B, CYP4X1, ADNP, SEC61B, RTN4RL2, ABCC5, RGS4, MRPL39, BCL11A, GSTO1, DSCC1, ARPC1A, KLF6, ZBTB26, DLST, AMBRA1, GOPC, TNFRSF18, CRKL, NLRC5, DLG2, RTN2, BAG4, DND1, KHDRBS2, FBF1, KLK7, TAF9B, A2M, CSTB, TRIM27, MAP1A, SEMA3B, ITCH, HSPA8, INPPL1, RB1, EGR1, AK9, SLC6A8, BIN2, SLIT3, AP2A2, RASGRF1, RTCB, DVL1, ACO1, HMCES, P2RX7, MSN, HNRNPM, PTPRC, ZNF263, ZNF276, LRRN2, PRKAG1, RTN4, SLC4A4, DYNLT5, PSMC1, DUSP6, MGST3, BCR, P2RY6, ZNF771, DYRK1A, RFNG, ZBTB20, TEAD1, EEF2K, APOA1, PCED1B, GNB3, SORL1, PSAP, AXIN1, MAOB, CUX1, NLRP1, SREK1, THAP3, SET, PTK2, ATG101, MACIR, SLC17A7, BACE1, GCSH, GAD1, MCU, WNK1, YWHAH, SIRT1, PRKD1, CLTA, C1S, WNT7A, MAF1, GLMN, TCEAL6, DBI, MRPS23, TRAPPC4, KCNQ2, TAF8, DNMT3A, LEPR, DVL2, OCIAD1, RARG, KLF16, SNTG1, NUCKS1, COX6B1, CLTC, PTGES2, TRPM7, DRAP1, SKAP1, BAMBI, NANS, RELB, NEFH, TPD52L2, STX6, ELF2, MAFG, SPDYE5, TRIM8, SNTB1, GOLM1, PSD, CHGB, DR1, KIDINS220, TFAM, SF3B5, MID2, YBX1, FKBP5, PLEKHA7, TRIM52, TRAPPC6A, SPTLC3, PHB1, KIF5A, SUMF2, PFKFB2, EIF3M, DLG4, ITGAL, DDRGK1, ATP6V1H, NR2C1, SLC24A1, UST, ESRRA, PDK3, NOS1, IL15, MAP1B, TIMM13, MPPE1, IST1, NOP10

Column: 41598_2023_27420_MOESM1_ESM.xlsx-Ast-SYMBOL
Caption: AD genes, expressed in at least one of the considered brain cells (Supplementary Fig. **1**)  Supplementary Information 1
Genes (1162): KDM3B, TLR4, SOX12, ADRA1A, HIRA, BMPR2, EIF4E, DDOST, P2RX7, GDAP1, DOCK1, ACO2, CAST, TJP1, PPP3CA, ITGB1, SLCO2B1, UNC79, EFNA5, SLC6A9, ADNP, ATP6V1A, NQO1, RAB7A, ZNF133, CLTC, DPP6, PSAP, RIN3, PREPL, ATP2B4, LAMA1, SLC27A4, CDK11B, SLC24A2, NDUFS1, ATP9A, BACE1, KALRN, FGF2, HTT, NR2F1, HTRA1, SNX1, TMX3, DLGAP1, NRP1, SLC38A2, ACO1, THRB, CNTN5, CERCAM, CTSL, NRG3, TFCP2, TAF12, MFGE8, NUCKS1, HIVEP1, CSNK1E, CGGBP1, SYNPO2, IFITM2, MAP1A, IDE, CDK5RAP2, SIRT1, SASH1, NRG1, HABP4, USF2, UHRF2, SERPINI1, CHD4, SGPL1, CACNA1C, GABBR1, ITGB8, MT2A, OSBPL2, GSTK1, RAC1, PLEKHA7, GRIN2C, CABLES1, ID4, ITPK1, DDX17, ATP2B2, RHBDF2, MAPK8, SYTL4, RB1, CACNB4, NIPBL, SLC8A1, IPO5, PPP1R7, COL25A1, SOX9, NACA, C3, TAF1C, PKNOX2, AP2S1, HMBOX1, GMEB1, ELAVL1, LIN54, BAIAP2, GRIN2D, MGST3, MRPL1, SENP1, CAPN1, TIMP3, NFIC, SLC24A4, ZNF274, GRIN2A, ULK1, DPYSL2, MAPT, ZBTB20, MALT1, ACSL1, ATP8A1, ALK, GSTO1, FOXO1, THAP7, UBP1, PDK1, SLC6A1, PRDM16, RHOA, SLC27A1, CHRNA4, LEPR, REST, PIP4K2A, TAF3, CLTCL1, ATF6B, IRS1, CDK18, INO80E, MAPK9, MTMR10, FAM107A, RXRA, TCF20, RALGAPA2, GNAQ, JUND, MSX1, PLP1, CTSB, CEBPD, APC, RAB21, HNRNPU, CADPS, CHST11, PGM2L1, SLC38A3, DHTKD1, ARNT2, PSMA3, MAP3K13, SLC4A8, PADI2, ICAM1, ATG13, TAF2, ATF2, PNMA2, LRPPRC, CEBPZ, PRKACA, NFKB1, APLP1, GPM6B, DPF2, ZIC4, CASP3, MAF1, SLC24A3, PCDH11X, BSG, CALM1, KLHL3, MAOB, ZSCAN31, EIF2AK2, NLGN1, CTNNA3, ZNF821, TRIM13, DMXL2, CD63, CASP8AP2, KIAA1549L, GART, YWHAZ, IGFBP5, CD47, CSNK2A1, EHMT1, ABL1, PIK3CB, TAF7, PLEKHH1, FZD6, PLEC, IRF3, MARK1, PPARD, FRMD4A, HDAC1, TTBK1, PPP1R18, ACTB, OLFM3, NFASC, GAB2, CIRBP, SIRT5, TMED10, STT3B, SDHA, SREK1, RAB11A, PSMA1, HDAC6, DNMT3A, ATP6V1B2, PTTG1IP, DCLK1, ABCA3, BCR, MBP, IQSEC1, BRCA1, SLC1A2, MAP7, MFF, KCNC2, SREBF2, RTN4, GJA1, STXBP5L, TMEM184B, APBA1, FZD4, SMO, EPHA4, CRHR1, PSEN1, SLC27A3, MTRR, TRIM8, NCSTN, SNCA, LAMC1, SREBF1, KCNIP3, BAG3, EHMT2, GPHN, PPP1CC, MAP2K4, GABRG3, ANGPTL4, JUN, EAF2, IDH2, SATB2, GPC6, PPARGC1A, JAM3, GAS7, RREB1, SLC16A2, PRDX1, GTF2IRD2, SH3GLB2, ITGA3, ATP6V0D1, COX10, CSF1, NFIB, ACTG1, P2RX4, SYT1, MAP3K12, DOCK3, C1S, SLC2A10, MAF, PXN, TF, EED, HECW2, FGF12, JDP2, DICER1, ZNF141, LYVE1, GRM5, GTF2IRD1, LRRC7, KCNJ3, PRRX1, DAD1, NFAT5, SNTG1, SLC29A4, PRKCA, TJP2, CSGALNACT2, ZNF76, GSN, UBTF, LYN, MAX, CSNK1D, PPARA, JAM2, ESRRA, RAB5A, RAB27A, TAOK2, KLF15, MTF2, VPS4A, NLGN4X, HP1BP3, CDH2, ATP1B2, RICTOR, IFNGR1, OXR1, MRPL48, SGPP1, PSMD1, NSUN4, DPP10, TCFL5, HSPA2, TFAP2E, ITM2B, PTPRJ, LDB2, WWTR1, ZNF609, MAPRE3, CLU, NR1D2, GTF2A1, EFNB2, KIF1A, PPP2CB, UNC13A, GTF2I, HNRNPA1, PTPN13, PICALM, PHGDH, PTGDS, SORL1, AQP1, NFX1, NPNT, MCPH1, KDM1A, LRP4, DISC1, NDUFS7, NAB2, PRKAA2, BCL2, STK39, GTF2F2, MEF2C, JAK1, NSF, FRMPD4, ATF6, SOX2, GPR37, TIMM13, KCNJ10, ID1, SLIT3, SLC1A3, LCOR, ANGPT1, ATP1B3, MAP4K4, B2M, SH3GL2, PLEKHA5, TBP, ABCC9, SPCS1, TFAP2C, NRXN1, PHF1, AP2B1, RTN4R, ATG14, CUX1, NCKAP1, ATP2C1, NTRK2, RNF40, MAP2K7, SLC15A2, CTBP2, SLC16A1, NR3C1, RELA, CYFIP1, SLC1A4, LRPAP1, MBNL2, MT1E, TUBB2A, RARB, RLBP1, TPST1, APP, MTR, ATP6V1H, GTF2IRD2B, DAAM2, GAPDH, ZNF385D, CELF1, KIF5A, RPS6KA2, SLC6A8, AP2A1, MARK4, MBD3, SMAD2, BLMH, SNAP91, ACAT1, AK4, STARD10, SNAP25, PLIN4, CSNK1A1, NRGN, HCFC1, TFE3, LGALS3, FRMD6, ZNF140, CCNH, PARVA, CTNNB1, ACTN1, MGAT5, KLF3, MEIS2, RFX1, FOXN2, INPP5D, DAB1, GRIA4, CACNA2D1, PEX5L, IRAK2, IL6ST, HSP90AB1, MXD4, ZNF75A, CLTB, CGNL1, EPOR, TAF1, ZBTB16, HIF3A, S1PR1, SREK1IP1, ECE1, MAP1B, GTF2H2, NR2C1, CISD1, TBK1, MCU, KIF13B, OCLN, RAB4A, HSPB8, ZFP36L1, ATF4, APLP2, SLC39A6, ABCC4, ABCA1, RABEP1, PSMC1, ITCH, ATP6V0A1, ZBTB43, RFXANK, PACSIN1, SLC47A1, MDM2, FAN1, SLC7A6, HOMER1, LRP6, KAT2B, DNAJA4, DHCR24, ROBO1, TCF12, LRP8, TRMT10B, NEDD4, NFKBIA, BRK1, F3, SNAI3, IRF2, KCNIP1, CD2AP, SLC12A6, XPA, PRNP, TRIM37, SMAD5, RPS6KA3, ZNF704, GTF2E2, GMPR, GLI3, RNF4, SF1, CA2, CSRP1, AGO2, IL33, ROCK2, DCN, ID3, WNK3, ATP1A1, SCARB1, FOXK1, RPL30, LCORL, CXCR4, RFX4, STMN1, BRINP2, FGF14, SLC4A7, GRIA1, MARK3, FBXW7, WDR7, ZBTB18, NPAS2, RAB11B, NHERF1, RB1CC1, DNM2, BHLHE40, CBX3, LPP, PLCE1, ANXA4, DLG2, OLIG2, CTNND1, CNTNAP2, GJB6, ZBTB7A, EEF2K, CHADL, BCL6, ATCAY, CLDN11, JUP, SPRED1, ZNF32, BBX, AHNAK, SIRPA, ZNF12, ANKS1B, STT3A, ARHGAP26, WNT7A, ATR, COX6B1, ABCA2, ESR2, PIK3R4, GPI, ETV1, CDC42, E2F4, TRPM7, BID, KAT8, DIO2, PDHB, GNB5, CFL1, PPM1F, PIK3C3, DDAH2, HMGB1, ABCC10, DUSP22, MAPKAPK2, HIF1A, GOLM1, ABI1, ATP2A2, HSP90AA1, PPP2R2B, NDUFA10, GTF2H3, PON1, HLA-DRA, YBX1, SRSF2, DBT, POU3F2, KIF2A, CX3CL1, FOXJ3, ANO6, OPA3, EPHB2, SEMA3A, CYFIP2, PTK2, GABRG1, DRAP1, GLI2, SAMD12, TRIM27, LEMD2, CLDN12, TTYH2, CREM, SCARB2, RTN1, CREBBP, NEFL, SIRT3, BAD, STAT3, SPP1, APBB1, TAF4, PLTP, CYCS, NUFIP1, RFX2, PRDM10, PRDM6, DPY30, TSPAN14, PAPOLA, BMAL1, TAF11, CNBP, AP3B2, SLC39A13, GSTM3, ZIC1, ARHGAP35, FKBP5, PTN, SGIP1, MRPL50, EGFR, NLGN3, PKNOX1, IPO7, SYT12, NFATC2, FERMT2, MTOR, ATP1B1, SLC2A8, USP11, TAB2, JARID2, MAPK1, FOS, DAPK1, ELF1, TNFRSF1A, FLOT1, EP300, ODF2, TEAD1, THRA, MSN, GAB1, TESK1, CST3, SIN3A, ZFHX3, HES5, PTPN11, ATP2B1, HMGCR, ERBB4, TP53, GTF2F1, SMAD4, PIN1, NAE1, HS3ST5, SCUBE3, IST1, NR2C2, ATP1A2, CYP27A1, TCF4, EEF2, TMEM106B, APH1A, IL6R, VCL, NDUFV1, PON3, SMAD3, CYP46A1, NNT, RAP1B, S100A6, RFX3, ZNF618, DDIT4, PTPRT, TRIM5, SNTG2, G3BP1, PFKP, NUPR1, TEF, CAPN2, PRDX3, ADM, HNRNPK, DNM1L, NRF1, ZBTB37, TFEB, HSF4, MTCH2, KCNQ5, NAAA, GRIN1, ITGB4, FOXP1, OPHN1, LACTB, SLC13A3, APOE, CACNA1B, SLC6A12, RUFY3, DDIT3, DYNC2LI1, KIF5B, NR6A1, NFATC3, ERC2, SOD1, SNX6, LAMA2, HSF1, ZNF771, RABGAP1L, CEBPB, TFRC, CSMD1, NFKB2, TRERF1, MAP2K1, DYRK1A, CD9, ID2, SYNGAP1, SLC4A4, GRN, ZSCAN5A, TPI1, NOTCH1, BIN1, SLC22A23, HES1, UQCRC1, DCAF12, ABL2, GABPA, SNAPC3, SPAST, MRAS, ADAM17, UNC5C, SLC43A2, ARX, RPL15, COMT, MEF2D, KPNB1, EAF1, LRP1, APBB3, BECN1, PAX6, PRDX6, VSX1, YAP1, BSN, IL1RAPL1, ZNF644, KCNIP4, ELF2, PREX1, WDR1, GABRB2, PREX2, JUNB, LMNA, TMBIM1, CHUK, P2RY1, PTEN, NRXN3, RANBP9, TOMM40, PIK3CA, RAB29, FADS2, PTGES3, SLC44A1, INPPL1, CTBP1, IKBKB, PARK7, NFIX, DLG4, SLCO1C1, PGRMC1, DNAJC6, UGCG, CUX2, ZIC5, WNK1, HVCN1, EZH1, TRIM4, MAP9, GRIA2, RIMS2, PAK2, CDK5RAP1, FAS, TMF1, GTF2B, CD44, FABP5, IGF1R, GMFB, CLOCK, NACC1, SPON1, KEAP1, TCERG1, YY1, PRKAR2B, FADS1, ATM, POLR2E, SPTBN4, HES6, ATP6V1E1, CNP, COL27A1, AR, SLC44A2, CRIM1, LNPEP, PLXNB1, PON2, PTK2B, CHCHD3, DPYSL3, SCN8A, SLC36A1, CBL, TUBA4A, MAFG, ETV5, MYO1D, INSR, NFATC1, SULT4A1, TAOK1, RYR3, ABCC1, DOCK2, HDAC3, PSPH, KLF6, HLA-A, SLC12A2, P4HB, SYNM, CASP7, AMBRA1, PAK1, NDUFA1, ACVR1, MAP2, E2F3, DBI, IMMT, USP22, PRKAA1, PLCB1, FAM229B, DYNC1I1, ABI2, DOCK4, EIF2S1, SLC38A1, DNM1, VEGFA, LRRK2, HSPB1, AK1, ZNF449, JAK2, PARP9, GRIP1, GABARAPL1, KNOP1, SLC6A11, ACTN2, PPP5C, TAF8, TMEM259, CAMK1, CREB5, NR3C2, GABRA1, MAP3K5, SLC35D4, VCAN, KIDINS220, MAP4, AP2A2, SNTB1, HLF, KLF12, XBP1, SYP, CDYL, MRPS16, NCOA5, ASCL1, HINFP, NLGN4Y, HMGA1, SLC25A11, RORB, DMD, ANK3, ROCK1, ADAMTSL3, RTN3, NEDD9, TTBK2, FTO, MDH1, GRIA3, CACNB1, SLCO3A1, APH1B, PRKD1, CPSF4, SEMA3B, GRIN2B, AKT1, APBB2, NFATC4, EIF2AK3, SLC7A5, MARK2, BICD1, DLD, CREB1, PCMT1, VSNL1, PAWR, ENO1, NCOA4, CNKSR2, CTCF, TGFB1, NHSL1, EMX2, ESRRG, APEX1, SLC2A1, ZNF684, CRY2, BAG4, PLCG2, SLC13A5, COX4I1, ETV4, ZCWPW1, SP1, IQGAP1, ISCU, GSK3B, ZNF444, NLGN2, GFAP, KCND3, RRM2B, DNAJB2, TAGLN3, NR1D1, MAGI1, BRSK2, SP3, PBX1, BACH2, LPIN1, NUMB, HSPA8, FOXO3, GTF2A2, SUZ12, TMEM219, CAMTA2, HDAC9, CD74, SLC2A13, NR1H3, TUFM, CPE, LDLR, LGMN, LAMTOR5, ABCC8, AIFM1, ABCC5, SLC3A2, BRD8, ITPR1, LRP3, RFX7, SPG7, FLOT2, HPCAL1, GRM3, UBE2I, DAP3, SQSTM1, MECP2, PRDM2, SOX8, RAMP1, BAMBI, LRP5, ITPR2, DNM3, MRPL57, COX5B, CRYAB, GPRC5B, HLA-DRB1, CYC1, TCF7L1, STAG3, RAB6A, SCARA3, SLC7A2, CACNA1A, SCG3, FYN, VCP, FOXG1, NR4A1, ENC1, STXBP1, TMBIM6, DROSHA, TLN1, KCNC4, SLIT2, CCL2, TRPC1, SLC25A4, SMURF2, MAPRE2, MAPK14, RARG, CD81, POU6F1, CLTA, CDK7, ILK, NDUFS2, KHDRBS2, IGF2R, ETFA, RIPK1, PATZ1, STAU1, ANXA5, RGS6, AP3D1, ZNF395, ABCA7, PPID, NDRG2, MSI1, ZNF423, MICA, BICD2, UBQLN1, RRM1, PTPRZ1, OLFM1, YIF1B, CKAP5, SRC, RHPN1, KIF5C, SPPL2B, TRIOBP, NCAM1, CACNB2, SLC16A3, SIRT2, HNRNPM, BHLHE41, ZNF345, COLGALT2, ADAM10
